Paper: PMC6465799
Source: Rummagene, which extracts columns of genes from supplementary tables. Genes are given as human symbols even where the study used another organism, and not in the table's order.

Column: fnins-13-00297.nxml--Gene
Caption: these genes are reported to have extensive roles in determining metastasis as tabulated in **Table 1**  Functionally relevant gene identified from Stroke-MET transcriptomeNTNG1HHIPIGF1GAB1GNA14CXCR4RAC2GRIA4RND2RHOVJAK3FRKSTAT5APIP5KL1GATA3DKK1FRZBIL32IRAK2C5CLDN1CTNNA2
Genes (22): C5, CLDN1, CTNNA2, CXCR4, DKK1, FRK, FRZB, GAB1, GATA3, GNA14, GRIA4, HHIP, IGF1, IL32, IRAK2, JAK3, NTNG1, PIP5KL1, RAC2, RHOV, RND2, STAT5A
